Paper: PMC8261504 (part 125 of 183)
Source: Rummagene, which extracts columns of genes from supplementary tables. Genes are given as human symbols even where the study used another organism, and not in the table's order.

Column: ADVS-8-2101458-s006.xlsx-S_Table_8_1_TCGA-Unnamed_125
Caption: Supporting Table 8.1  Click here for additional data file
Genes (922): ABCA7, ABCB6, ABCG1, ABHD3, ABLIM1, ACAA2, ACADSB, ACKR3, ACSS1, ACTN1, ACTN4, ACTR1B, ADAM18, ADAMTS1, ADAMTS12, ADAMTS4, ADARB1, ADCY3, ADGRF4, ADGRG1, ADPGK, ADRA1A, ADRA2A, AFF3, AGPAT4, AGR2, AHI1, AKAP1, AKAP6, AKR1B1, ALAS2, ALDH3A2, ALDH3B1, ALOX5AP, ANGPTL4, ANK3, ANLN, ANO3, ANP32A, ANXA9, APBB2, APOB, APOE, APOO, ARFRP1, ARHGAP28, ARHGAP36, ARHGAP44, ARHGAP5, ARHGDIA, ARHGEF10, ARID3B, ARID5B, ARL4A, ARPC1A, ASB13, ASNS, ASPH, ASPN, ATP1A3, ATP2A3, ATP2C1, ATP5F1A, ATP5F1B, ATRNL1, AURKA, AURKB, B2M, B3GNT5, BBOX1, BCO2, BDNF, BECN1, BGN, BHLHE40, BID, BIRC2, BIRC5, BLVRB, BRCA2, BRD8, BRINP3, BSPRY, BTK, BUB1, C6, CABP1, CALM2, CALML5, CAMK2N1, CAMK4, CAND2, CANX, CAPN8, CASC3, CASP1, CBX7, CC2D1B, CCDC163, CCL2, CCN2, CCNA2, CCNF, CCNH, CCT2, CCT3, CD163L1, CD47, CD68, CD93, CD96, CDC20, CDC20B, CDC23, CDC25B, CDC42, CDC45, CDK1, CDK2, CDK4, CDK6, CDY1B, CEACAM1, CEBPD, CEBPG, CELF2, CELSR1, CENPE, CEP15, CEP55, CFB, CFL2, CFTR, CGRRF1, CHAF1A, CHD5, CHST3, CHURC1, CIB1, CISH, CITED2, CKAP2, CLDN6, CLEC6A, CLN5, CLNS1A, CLPTM1, CLU, CMC1, CNN1, CNTN1, CNTRL, COL2A1, COL4A1, COL4A4, COL4A6, COL9A3, COLEC10, COP1, COPS4, COX4I2, COX6B2, COX6C, COX7B2, CPEB4, CPLX1, CREBL2, CROT, CRYAA, CSNK2A2, CSPG4, CSTF1, CTBS, CTNNA3, CX3CL1, CXCL10, CXCL2, CXCR4, CYP2C18, CYP2C9, CYP2F1, CYP8B1, DACT1, DAPK3, DCTPP1, DDI2, DDX23, DDX56, DERL3, DHFR, DHRS2, DHX38, DICER1, DLGAP5, DLL1, DNLZ, DNTT, DOCK7, DOCK8, DPAGT1, DPCD, DPF3, DPY30, DRAP1, DSG2, DTNBP1, DVL1, DVL3, E2F6, EBP, ECH1, EEA1, EEF1A1, EFHD1, EGFL6, EGFR, EHBP1L1, EHD2, EIF4A1, ELAPOR2, ELOVL6, EMC1, ENO1, ENPP4, EPAS1, EPHA4, EPHB6, ERAP1, ERF, ERP44, ESPL1, ETS1, EXOC7, EXOSC2, EXOSC4, EXOSC8, EXOSC9, EXTL3, EZH2, FAM3C, FANCI, FAT1, FBXL20, FBXL5, FBXW7, FCGR2B, FCN1, FDFT1, FEM1A, FFAR1, FGF11, FGF17, FGF3, FGFR1, FGFR4, FHL2, FHOD3, FNDC3A, FNTA, FOSL1, FOXA2, FOXB1, FOXJ3, FURIN, FUT8, FZD7, G3BP2, GABRA5, GALNT2, GAPT, GART, GAS1, GATA6, GCLC, GEMIN4, GFPT1, GFRA2, GINS1, GIP, GIPR, GJA1, GJA4, GJB6, GLA, GLIPR1, GMEB1, GNAL, GNAO1, GNAQ, GNG11, GNRHR, GPATCH8, GPER1, GPHA2, GPNMB, GPR162, GPR45, GPRC5A, GPX3, GPX7, GRAP2, GRB10, GRHPR, GRIN1, GRINA, GSDMB, GSN, GSTM3, GTF2F1, GTF3C3, GTPBP10, GUCY1B1, GUSB, GZMK, H2AC20, H2AZ2, H2BC12, H2BC21, H3C15, H4C3, HABP4, HACD1, HAUS3, HCCS, HDAC6, HDAC8, HEATR1, HERC6, HESX1, HIP1R, HLA-C, HLA-DPA1, HMGN2, HNMT, HOXA1, HOXA4, HOXA6, HP1BP3, HPRT1, HS3ST2, HSPA13, HSPA1B, HSPA2, HSPA6, HTR6, HTRA3, HYAL1, HYOU1, ICA1, ID1, ID4, IDH3B, IER3, IER5, IFFO1, IFI30, IFI35, IGF1R, IGF2BP3, IGF2R, IGFBP5, IGL, IKBKB, IKBKG, IL12A, IL13RA1, IL15, IL5RA, ILF2, ILF3, INCENP, INHBB, INHBC, INMT, INS, IRF7, IRS2, ISG20, ITGAD, ITGB1BP1, ITGB5, ITGB7, ITPRIPL2, JAG1, JAK2, JARID2, JMJD1C, JPT1, JUN, KAT6A, KCNE1, KCNE5, KCNJ5, KCNMB4, KCNN4, KCNQ3, KCNU1, KCTD12, KCTD20, KEAP1, KIF1B, KIF3C, KL, KLC1, KLF4, KLHL23, KLHL24, KLRC3, KMO, KNTC1, KPNA2, KPNA3, KRT10, KRT222, KRT8, KYAT3, LAPTM4B, LAPTM5, LARGE1, LARS2, LCP1, LDLR, LDLRAD4, LGALS3BP, LIMK2, LIPE, LMTK2, LOC728392, LOXL1, LPAR3, LRIG2, LRIG3, LRRC32, LSM14B, LTBP3, LUC7L, LXN, LY75, LY86, MAD2L1, MAGI1, MAOA, MAP4K1, MAPK14, MAPK8, MATN2, MBLAC2, MBP, MCF2, MCM3, MCM7, MCTS1, MDH1, MDM2, MECP2, MED26, MELTF, MESD, METTL6, MFF, MICAL1, MICAL2, MICU1, MIOS, MKRN3, MLXIP, MME, MMP2, MMRN1, MN1, MND1, MNS1, MOB3A, MORF4L2, MOSPD1, MOV10, MPEG1, MPZL1, MRE11, MRGPRF, MRPL21, MRPS18A, MS4A6A, MSANTD2, MSLN, MSRB3, MT1X, MTF1, MTHFD1, MUC1, MUC2, MVP, MXI1, MYB, MYBL1, MYBL2, MYL12A, MYO10, MYOM3, MYT1, NBAS, NBL1, NCAPG, NDE1, NDUFAF1, NDUFB11, NDUFB6, NDUFS3, NEDD4L, NEFL, NEIL3, NFATC2, NFIB, NFIL3, NGFR, NIBAN3, NIPAL3, NKAIN1, NMB, NMBR, NME1, NNAT, NOG, NOLC1, NOP16, NOTCH1, NOTCH2, NPM1, NPM3, NPTN, NPY5R, NR4A2, NRCAM, NSG1, NSMCE2, NSUN5, NT5M, NTM, NUBPL, NUCB1, NUFIP1, NUMBL, NUP153, NUP210, NUP214, NUP35, NUP88, OAS2, OGT, OPRL1, OR1J4, OR6N1, OR9A4, OR9I1, ORC1, ORC5, ORMDL3, OSBPL6, OSTF1, OTUD4, P2RY6, P3H2, PAG1, PAPOLB, PAPSS1, PBX2, PCCB, PCDHGB2, PCLAF, PCMT1, PCSK6, PCYT1A, PDCD1, PDCD2, PDCD4, PDCD6IP, PDLIM3, PDP1, PDS5B, PER3, PF4, PFKFB2, PGK1, PGM1, PHF11, PHLDA1, PHTF1, PIAS1, PIGV, PIK3CA, PIK3R1, PITRM1, PLAUR, PLBD1, PLCB1, PLCH1, PLD1, PLD2, PLEK, PLEK2, PLEKHS1, PLOD1, PLPBP, PLPP3, PLXND1, PMAIP1, PMM2, PMP22, PNKD, PNMA1, POPDC3, PPARD, PPBP, PPIF, PPL, PPM1H, PPP1R15A, PPP1R3C, PPP2R1A, PPP2R5D, PPP4R3A, PRELP, PRKAR2A, PROM1, PRRG2, PRRX2, PSAT1, PSMA2, PSMA3, PSMA4, PSMB3, PSMB4, PSMB7, PSMC2, PSMC5, PSMD6, PSMD8, PTCH1, PTEN, PTGIR, PTGS1, PTMA, PTPRC, PTPRO, PYGB, QKI, RABGAP1L, RAC1, RALY, RAMP1, RASAL1, RASGRF1, RASSF5, RBFOX2, RBP1, RBPMS, RCN2, REC8, RETN, RFC4, RHOB, RHOH, RHOT2, RHPN2, RIN2, RMC1, RNASE6, RND3, RNF128, RNF149, RNPEP, RPL15, RPL21, RPL23, RPL30, RPL35, RPL35A, RPL7A, RPS10, RPS12, RPS27, RPS28, RPS6KA2, RSPO3, RTKN, RUSC1, RYR3, S100A10, SACK1B, SALL2, SAP18, SAR1B, SARDH, SAT1, SAV1, SCAND1, SCN3B, SCNN1B, SCP2, SDC4, SDHC, SDHD, SDR16C5, SEC13, SEC16B, SEC61G, SEC62, SEH1L, SELPLG, SEMA3C, SERBP1, SERGEF, SERPINA1, SERPINB4, SERPINC1, SERPINI1, SERTAD4, SESN2, SH3GL3, SH3KBP1, SIX1, SKA2, SLAIN1, SLC1A4, SLC20A1, SLC22A11, SLC25A20, SLC25A22, SLC25A30, SLC25A5, SLC27A1, SLC2A1, SLC31A2, SLC39A14, SLC39A4, SLC39A7, SLC43A1, SLC4A3, SLC66A2, SLC6A6, SLK, SLMAP, SMAD3, SMAD7, SMARCA1, SMARCB1, SMC1A, SMC2, SMC4, SMC5, SMC6, SMTN, SNAP91, SNAPC3, SNCA, SNRPA1, SNRPD3, SNRPE, SNX17, SOCS2, SOCS7, SOD2, SORCS2, SOWAHB, SOX4, SPACA9, SPHK1, SPINT2, SPOPL, SPR, SPRR3, SPRY1, SPRY2, SRI, SRPK2, SRPRA, SRPRB, SRSF2, SRSF6, SSBP2, SSH3, SSX2IP, STAG2, STAT4, STIMATE, STK17A, STUM, STX1A, SUGP1, SULF2, SULT1A1, SUMF2, SUMO2, SUSD5, SUV39H1, SVEP1, SVIP, SYS1, TAC3, TACSTD2, TAF2, TAF4B, TAGLN, TAPT1, TBC1D15, TBC1D31, TBKBP1, TCEA2, TCF20, TCF4, TEFM, TFE3, THBD, THBS1, THOP1, TIAM1, TIMM8A, TIPIN, TK1, TLR9, TMCC3, TMED10, TMEM116, TMEM140, TMEM150C, TMEM184B, TMEM186, TMEM200A, TMEM248, TMEM45A, TMEM97, TMLHE, TMOD3, TNF, TNFAIP3, TNFRSF10A, TNFRSF10D, TNFRSF19, TNFRSF1B, TNFRSF21, TNFRSF25, TNIK, TNRC18, TNS2, TOP2B, TP53I3, TP73, TPD52L1, TRAF2, TRAF3IP2, TRAPPC1, TRAPPC2L, TRHR, TRIAP1, TRIM23, TRIM37, TRIOBP, TRIP13, TRPC1, TRPM6, TSPYL4, TUBA4A, TUBB4B, TUBG1, TUFT1, TXNIP, UBE2E1, UBIAD1, UBXN8, UGCG, UGP2, USP34, USP9X, VAPB, VARS1, VDAC1, VDR, VIP, VIRMA, VMA21, VPS13A, VPS37A, VTI1B, VWA5A, VWA8, WARS1, WASF1, WDHD1, WDR62, WDR74, WFS1, WNT10A, WT1, XRN2, XYLT1, YAF2, YBX1, YBX3, YTHDF3, ZBTB14, ZBTB18, ZBTB35, ZC3HAV1L, ZCCHC14, ZFHX2, ZFP36, ZFP36L2, ZHX2, ZMYM2, ZNF154, ZNF182, ZNF22, ZNF260, ZNF280D, ZNF311, ZNF516, ZNF518B, ZNF581, ZNF605, ZNF619, ZNF84, ZNRF2

Column: ADVS-8-2101458-s006.xlsx-S_Table_8_1_TCGA-Unnamed_126
Caption: Supporting Table 8.1  Click here for additional data file
Genes (911): ABCB1, ABCF2, ABCG2, ABHD14A, ABI3BP, ABL2, ABTB3, ACADM, ACD, ACKR1, ACP1, ACSL3, ACTL7B, ACTN1, ACYP2, ADCY3, ADCY7, ADCY9, ADGRB2, ADGRF5, ADI1, ADIG, ADIRF, ADM, ADPRS, AFM, AGPAT5, AHCY, AIF1, AKAP1, AKR1B1, AKR1C2, AKT1, AKT2, ALDH3A1, ALDH3B2, ALDOA, ALOX15B, ANAPC13, ANK2, ANK3, ANKRD1, ANKRD36B, ANXA6, AP2A2, AP2B1, AP3S2, AP4S1, APC, ARGLU1, ARHGAP32, ARHGAP44, ARHGEF17, ARHGEF2, ARL6IP5, ARL8B, ARMC8, ARRDC3, ARSA, ARTN, ASF1B, ASPNAT, ATP5MJ, ATP5PO, ATP6V0A1, ATP6V0D1, ATP7B, AXIN2, AXL, AZGP1, BACH1, BAIAP2, BASP1, BAZ2B, BCHE, BDNF, BEX2, BEX3, BHLHE40, BIRC5, BLOC1S1, BMPR2, BORCS6, BRD8, BTC, BUB1B, BZW2, C1QC, C1QL1, C1QTNF12, C1orf116, C1orf162, C6orf120, CA12, CA14, CABLES2, CAD, CADPS, CALB2, CALCRL, CALM3, CAMK4, CASP10, CASP3, CASP4, CAV1, CBL, CC2D2A, CCDC138, CCDC15, CCDC69, CCN4, CCNB1, CCNB1IP1, CCNE1, CCNJ, CCNY, CD163L1, CD1C, CD3G, CD52, CD58, CD6, CDC16, CDC45, CDC6, CDCP2, CDH11, CDH5, CDHR1, CDK1, CDK8, CDKN1C, CDKN2D, CEACAM6, CELSR2, CEMIP2, CENPI, CENPM, CEP290, CFAP418, CGB8, CGGBP1, CHAC1, CHEK2, CHST15, CIDEA, CLASP2, CLCN7, CLDN2, CLDN7, CLIC1, CLN5, CLTA, CNN3, CNOT6, CNTRL, COL3A1, COL5A2, COMMD10, COX6A1, CP, CPA3, CPA5, CRLF1, CRLS1, CSF1, CSNK2A1, CST7, CTBP2, CTDSPL2, CTNNA1, CTNNBIP1, CTSA, CTSD, CTSL, CUL2, CUL3, CUL5, CUX1, CXCL10, CYB561D2, CYCS, CYP1A1, CYP24A1, CYP39A1, CYRIA, CYTL1, DAB2IP, DAD1, DBI, DCLK2, DCP1A, DCSTAMP, DCTPP1, DDIT4, DDOST, DDR1, DDT, DDX47, DDX6, DECR1, DES, DGLUCY, DHRS1, DHRS2, DHRS7, DHTKD1, DHX33, DKC1, DNAH8, DNAJA1, DNAJB2, DNAJB9, DNHD1, DPYSL2, DST, DTNA, DUSP1, DUSP22, DUSP3, DYNC1I1, DYNLT3, DYRK1A, DYRK4, E2F1, EAF2, EBF1, EDEM2, EFNB1, EHD1, EIF2AK2, EIF2B4, EIF3D, EIF3E, EIF3I, EIF5, ELOVL6, ENO2, ENPP2, EPHB2, EPOR, EPS8, ERBB3, ERBB4, ERC1, ERI2, ERP27, ERRFI1, ERV3-1, ETFB, ETV5, EYA2, EZH2, FAAP24, FAM162A, FAM171A1, FAM50B, FASN, FBLN1, FBP1, FBXO38, FBXO5, FBXW2, FCGR3A, FERMT1, FFAR3, FGF12, FGF18, FGF4, FGFR1, FGFR1OP2, FHL2, FICD, FKBP6, FLI1, FLOT1, FLT4, FNDC3A, FNDC3B, FOXA2, FOXM1, FOXP2, FREM2, FSCN1, FST, FTL, FTSJ1, FUS, GABRA6, GAD1, GADD45A, GADD45B, GALNT3, GART, GAS2, GATA6, GATC, GATM, GFPT1, GFPT2, GGTLC1, GINS3, GIPR, GLDC, GLP1R, GNA13, GNAI1, GNB5, GOLGA4, GOSR1, GPAM, GPD1L, GPI, GPR18, GPR37, GPR65, GPRC5C, GPSM3, GPX1, GRHPR, GRIN2A, GRM1, GSPT1, GSX1, GYPB, H1-2, H2AC6, H2AZ1, H4C14, H4C8, HACD2, HBS1L, HCLS1, HEMK1, HERC5, HES1, HHIP, HINT1, HIVEP2, HLA-A, HLA-DMA, HLA-DPA1, HNRNPDL, HNRNPK, HNRNPLL, HNRNPM, HNRNPU, HOXB13, HS3ST1, HSD17B10, HSD17B11, HSP90AA1, HSPA13, HSPA6, HSPE1, HTR3A, HTR7, HTRA1, HTRA4, ICAM1, ID3, IDH3B, IER3, IFI44L, IFNG, IFNGR1, IFT43, IGF1R, IGF2BP3, IGFBP6, IL17RB, IL1R1, IL20, IL32, IL4R, IL6, IL6ST, ILF2, IMPA2, INF2, INHA, INPP5B, IPO5, IPPK, IRAG2, IRAK4, IRF4, IRS4, ISYNA1, ITGAE, ITGAV, ITGB1BP2, ITPR1, JADE1, JAG1, JDP2, JRKL, KANK1, KAT2B, KATNIP, KCNA1, KCNH3, KCNK9, KCNMB4, KCNN4, KDSR, KIF18B, KIF2A, KIF2C, KIF5C, KLF9, KLHL7, KLKB1, KNG1, KRCC1, KRT15, KRT83, KYNU, LAMB1, LAMP3, LAT, LCP2, LHFPL6, LIG1, LIN37, LMNB1, LMO3, LOX, LPAR1, LPAR2, LPL, LRRC17, LRRC32, LSS, LTBR, LY9, LYSET, MAFB, MAGEA6, MAGEB2, MANF, MANSC1, MAP3K1, MAP3K6, MAP6, MAPK13, MAPK7, MAPKAP1, MAPKAPK2, MAPRE2, MAPRE3, MARCKS, MCCC1, MCM3, MDFI, MDH1B, MDH2, ME1, MED13, MEPCE, MET, METTL9, MFSD6, MIA, MID1, MLLT10, MLLT3, MMRN2, MN1, MRPL11, MRPL16, MRPL18, MRPL28, MRPL34, MRPL41, MRPS21, MRPS28, MRTFB, MSN, MT-ND1, MT1G, MT1X, MTERF3, MTFR1L, MTMR6, MUC20, MXI1, MYB, MYBBP1A, MYBL1, MYORG, N4BP1, NAP1L3, NCAPD3, NCAPH, NCOA5, NDC80, NDUFA10, NDUFA12, NDUFB10, NEUROG1, NFE2L1, NFE2L3, NFKB2, NIN, NIPSNAP2, NME1, NMI, NMUR1, NOL3, NOLC1, NOX3, NPIPB3, NPL, NR2F6, NR4A2, NR4A3, NRAS, NSF, NSMAF, NSMCE4A, NT5E, NUCLEOLIN, NUTF2, OCLN, OGA, OGDH, OMD, OPHN1, OPRD1, OR10A7, OR13C2, OR2M4, ORC2, OTUD4, OXR1, P2RY11, PAQR5, PARP1, PARVB, PBX1, PCCB, PCDH11Y, PCGF5, PCK2, PCP4L1, PDCD2, PDE12, PEA15, PEDS1-UBE2V1, PES1, PFDN2, PGD, PGS1, PHF11, PHF13, PHGDH, PIGB, PIK3CA, PIK3CB, PIK3R2, PIN1, PINX1, PIP4K2B, PIP5K1B, PIP5K1C, PITPNM1, PKLR, PLAU, PLAUR, PLEKHO1, PLK1, PLK3, PLPBP, PLS3, PLVAP, PLXNC1, PMCH, PMF1, PMP22, PNLIPRP2, PNMA8B, PNP, PNRC1, PODXL, POLE, POLI, POLR2J2, POU5F1, PPAT, PPFIA1, PPIA, PPL, PPM1F, PPP2R1B, PPP2R5C, PRDM5, PRDX3, PRELID1, PRKACB, PRKCQ, PRKCZ, PRMT7, PROKR2, PROS1, PRR11, PRR15L, PRRX1, PRUNE1, PRY, PSCA, PSMA3, PSMA5, PSMA8, PSMB1, PSMB5, PSMB8, PSMC1, PSMC3, PSMC6, PSMD11, PSMD14, PSMD8, PSMD9, PSME3, PTAFR, PTBP2, PTGFR, PTGFRN, PTGR3, PTGS2, PTP4A3, PTPRB, PTPRC, PTPRR, PTTG1, PUF60, PXDC1, PXDN, QKI, RAB11FIP1, RAB40C, RAD54L, RAE1, RANBP6, RAP1GDS1, RAP2B, RASA1, RASGRF2, RASGRP1, RASSF8, RB1, RBL2, RBM25, RBM3, RBM8A, RCOR2, RDH13, RDX, REEP6, RELN, REM2, RETREG1, RFC4, RFC5, RGL1, RHBDF2, RHBG, RIF1, RIPK1, RIPK2, RLN1, RMI2, RNF111, RNF114, RNF216, ROCK1, ROCK2, RORA, RPL17, RPL39L, RPP21, RPS11, RPS13, RPS19, RPS2, RPS29, RPS4X, RPS6KA3, RPS9, RRAGD, RRBP1, RRM2, RSAD1, RSPH4A, RSPO3, RTL8C, RTN2, RXFP1, RYK, S100A14, S100A8, SAMM50, SCAF4, SCG5, SCGB3A1, SCHIP1, SDC1, SDC4, SEC11C, SEC22A, SEC23IP, SEC61B, SEL1L, SEL1L3, SELENOS, SEMA7A, SERP1, SERPINB1, SERPINE1, SERPING1, SGCD, SGPP2, SH3BGRL, SHOX, SHROOM3, SKAP1, SKAP2, SKP2, SLA, SLBP, SLC12A4, SLC12A7, SLC16A4, SLC19A2, SLC1A1, SLC1A3, SLC20A1, SLC26A2, SLC26A7, SLC31A1, SLC35A1, SLC39A8, SLC40A1, SLC5A11, SLC5A9, SLC6A12, SLC7A10, SLFN12, SLX4IP, SLX9, SMARCA5, SMARCC1, SMARCE1, SMC1A, SMCP, SMIM3, SMPD1, SMURF2, SNAI2, SNAPC3, SNAPC4, SNRNP27, SNRPA, SNRPF, SNRPG, SNX22, SOCS3, SOX11, SOX17, SP5, SPATS2L, SPDEF, SPEF2, SPIDR, SPINK1, SPIRE2, SPNS3, SPTAN1, SPTSSA, SRGN, SRP19, SRSF1, SRSF7, SS18L1, ST3GAL5, ST7, STAT3, STC2, STEAP3, STIM2, STIP1, STMN1, STN1, STOM, STOX1, STX7, SULF2, SULT1A3, SULT1B1, SV2C, SYK, TAC1, TAF11, TAF1D, TBC1D31, TBC1D7, TBCE, TBL1X, TBL1XR1, TCF19, TCF7L2, TCP1, TENT5A, TFDP1, TFR2, TGFBR1, TGIF1, THBS1, TICAM1, TIMM10, TIMM17A, TIMM8A, TIPARP, TJP2, TK1, TK2, TLE5, TLN1, TLR5, TMBIM6, TMED6, TMEM129, TMEM144, TMEM245, TMEM38B, TMPRSS2, TMSB10, TMT1A, TNRC6C, TOB1, TOM1L1, TOMM34, TOMM40, TOPBP1, TP53I3, TP53RK, TP63, TPD52, TPM2, TREM1, TRERF1, TRIP4, TRPC1, TRPM4, TSFM, TSPAN13, TSPAN4, TUBB4B, UBE2D1, UBE2S, UBTD2, UHRF1, UNC5C, USF3, USP1, USP3, USP37, USP47, VAMP3, VASH2, VDR, VEGFC, VIPR1, VPS25, VPS54, WARS1, WDR1, WDR7, WDR74, WEE1, WFDC2, XYLT2, YPEL5, YWHAB, ZAP70, ZBTB14, ZBTB20, ZC3H7A, ZDHHC1, ZEB2, ZER1, ZFAND5, ZHX3, ZMYM2, ZNF264, ZNF395, ZNF41, ZNF484, ZNF521, ZNF536, ZNF549, ZNF621, ZNF707, ZNF740, ZNF746, ZNF827, ZNF839, ZNF93, ZWINT

Column: ADVS-8-2101458-s006.xlsx-S_Table_8_1_TCGA-Unnamed_127
Caption: Supporting Table 8.1  Click here for additional data file
Genes (908): AAAS, AATF, ABCB6, ABCE1, ABCG1, ABHD8, ABI2, ABLIM2, ACAT2, ACBD5, ACER3, ACTL6A, ACTR1B, ADA2, ADAM12, ADAMTSL3, ADCY6, ADD3, ADGB, ADIPOR2, ADISSP, ADK, ADORA1, AEBP1, AGAP1, AGR2, AGTPBP1, AGTR2, AIF1, AIFM1, AIMP1, AJAP1, AKR1C1, ALAS1, ALDH1A1, ALDH2, AMD1, AMPD3, ANAPC5, ANKRD12, ANP32E, ANPEP, APOA2, APOD, APOH, APOM, APTX, AQP8, ARAP2, ARHGAP17, ARHGAP25, ARHGAP26, ARHGEF7, ARL4A, ARLN, ARMCX1, ARMCX2, ART3, ARVCF, ASF1A, ASNS, ASPM, ASXL1, ATP1A3, ATP5F1B, ATP5MG, ATP5PF, ATP6V1B2, ATP6V1C1, ATP7A, ATRX, AURKA, AUTS2, AXL, B4GALT5, B4GALT6, BAG1, BAIAP2, BARD1, BAZ2B, BBOX1, BCAN, BCL11A, BCL2A1, BCL6, BCR, BLM, BMAL2, BNC1, BRD8, BTF3L4, BTG1, BYSL, C10orf71, C11orf24, C21orf91, C5AR2, CA3, CACNA1A, CACNB3, CACNG8, CADM1, CALB2, CALCR, CALM1, CALM2, CALR, CAMTA1, CASP2, CASP5, CASP7, CASP9, CAT, CBX1, CCDC28B, CCDC77, CCL3, CCL7, CCN1, CCN2, CCN5, CCNB1, CCNB1IP1, CCND1, CD163, CD1A, CD24, CD302, CD47, CD52, CD63, CD72, CD9, CDC16, CDC25A, CDC37, CDC6, CDCA5, CDCP1, CDK1, CDK12, CDK14, CEBPB, CEBPD, CEBPG, CEMIP, CEMIP2, CENPU, CEP57, CERS6, CFLAR, CHMP7, CHST11, CIDEA, CKS2, CLCN2, CLDN1, CLDN4, CLDN5, CLK1, CLMN, CLPX, CMAS, CMIP, CNDP2, CNGA2, CNMD, CNTN6, COA4, COL1A1, COL4A2, COMTD1, CORO2A, COTL1, CP, CPEB3, CPN1, CPSF1, CPSF2, CPT1A, CRHBP, CRHR2, CRK, CRYAB, CSE1L, CSF1, CSF2, CSPP1, CST7, CTDP1, CTNND2, CTSA, CUEDC1, CUL3, CX3CL1, CXCL1, CXCL13, CXCR4, CYP2C8, CYP4F11, CYP7B1, DAPK1, DBNDD2, DCP1B, DDX50, DEAF1, DEGS1, DGKD, DHCR7, DHRS2, DHX30, DIABLO, DKC1, DKK1, DLG1, DLGAP1, DLGAP5, DLST, DNAJB1, DNAJB5, DNAJC12, DNAJC6, DOK5, DPP7, DRAM1, DROSHA, DSE, DTL, DUS1L, DUSP1, DYNLT1, DYNLT2B, E2F4, E2F7, ECE1, EEF1G, EFHD1, EFNA1, EGF, EGLN1, EHD2, EIF2S2, EIF4A1, EIF4G1, ELF5, ELL2, ELOVL6, EMD, ENG, ENO1, ENO2, ENO3, ENPP1, EPHX1, EPM2A, ERCC2, ERLIN2, ETS1, EVI5, EVPL, EXO1, F3, FAM110C, FAM124A, FAM153A, FAM216B, FAM219B, FARS2, FASTKD1, FBXL14, FBXO32, FBXO43, FBXW2, FCAR, FCRL3, FFAR2, FGF11, FGF13, FGF19, FGF2, FIBCD1, FLNB, FNIP1, FOSL1, FOXK1, FOXO4, FPR1, FRAT1, FST, FSTL1, FUCA2, FURIN, FUT2, FXYD5, FYB1, FYN, FZD5, G0S2, GABARAPL1, GABRB1, GADD45GIP1, GCG, GDF3, GFOD1, GFUS, GGCX, GHRL, GJA10, GJD2, GKAP1, GLCCI1, GLRX5, GLYATL2, GMCL1, GNB1, GNG11, GNS, GOLGA7, GPCPD1, GPX3, GRAMD2B, GRB10, GRIN2B, GSAP, GSG1L, GSPT2, GUK1, H2AB2, H2AC20, H2BC12, H3C8, H4C2, H4C3, HAND2, HASPIN, HBB, HBEGF, HCLS1, HEXA, HIF3A, HIVEP1, HJURP, HLA-A, HLA-G, HLF, HM13, HMBS, HMGA2, HMMR, HNRNPK, HNRNPL, HNRNPR, HOXA4, HOXA7, HOXD10, HOXD12, HOXD9, HSPA2, HSPA4L, HSPB8, HTR2A, HUS1, HYAL1, IFI30, IFIT2, IFNB1, IFNGR1, IFT25, IGF1, IKZF4, IL11, IL15, IL16, IL22RA1, IL36G, IL6R, IMPA2, INMT, INPP4A, INSR, IRF1, IRX5, ISCA1, ITGA2, ITGA7, ITGB2, ITPR1, ITPR2, ITSN1, JAGN1, JAK1, JCAD, JDP2, JTB, JUP, KCNMB3, KCTD7, KDM1A, KHNYN, KIAA0930, KIF18A, KITLG, KL, KLHL28, KLHL7, KMT2A, KNG1, KPNA2, KRT7, LAMB3, LAMC2, LAMP3, LAP3, LAPTM5, LAT2, LBP, LGALS3BP, LHFPL2, LHX2, LILRA2, LILRB3, LMNB2, LONP2, LOX, LPAR1, LPCAT1, LPIN1, LRP12, LRP2, LRPPRC, LSM4, LTBR, LXN, MAB21L1, MAG, MAGT1, MAN2A1, MAPK1IP1L, MAPKAP1, MAPKAPK2, MAPT, MATK, MBD2, MBOAT7, MCM6, MCUB, MDC1, MDFIC, ME1, MECP2, MED20, MEST, METAP2, MFAP5, MFF, MFGE8, MGARP, MGAT4A, MGLL, MGST2, MICAL2, MINK1, MKI67, MKNK2, MMUT, MNDA, MOCS1, MOGS, MPHOSPH9, MPP7, MRPL35, MRPS11, MRPS14, MS4A1, MSL3, MSN, MT1H, MTCL2, MTFR2, MTHFD2, MTMR4, MTSS1, MUC21, MUCL1, MX1, MXRA5, MYB, MYCN, MYL12B, MYO9B, NABP1, NAP1L1, NASP, NBPF3, NCAM1, NCAPG2, NCF2, NCS1, NDN, NDUFA13, NDUFS3, NDUFS8, NECTIN3, NEDD4L, NEK2, NET1, NFE2L1, NFE2L3, NFIX, NFKBID, NHLRC2, NIPAL1, NLE1, NLK, NME8, NMS, NOAZFP, NOMO1, NOS1, NOTCH2, NPC2, NPTX1, NSD3, NSDHL, NSG2, NTF3, NTN3, NTS, NUP107, NUP205, NUP37, NUP50, NUP85, NUSAP1, NUTF2, NXT2, OAS1, ODAD2, ODF2, OGN, OLR1, OPRK1, OPTN, OR1G1, OR2L2, ORC1, ORC4, OVOL2, OXA1L, P2RY2, P4HA2, PAFAH1B1, PAG1, PAK4, PAPSS1, PAQR5, PARPBP, PAXBP1, PBK, PBX1, PCDH11X, PCDH7, PCDHB10, PCK1, PCLO, PDCD1LG2, PDCD5, PDCD6, PDE6G, PDGFC, PDGFRL, PDHA2, PDIA6, PDPK1, PEX7, PFKFB3, PFKM, PGAP4, PGCKA1, PHGDH, PIGQ, PIK3CB, PIK3CD, PIP4P2, PIP5K1B, PIPOX, PITPNA, PITX2, PKM, PKP3, PLA2G2C, PLAUR, PLCG1, PLCXD1, PLK2, PLTP, PLXNA1, PLXNA4, PLXND1, PMP22, PNOC, PNPT1, POLG, POLQ, POLR3E, PPARGC1A, PPARGC1B, PPFIA3, PPID, PPIE, PPM1H, PPP1R15A, PPP1R1B, PPP1R3B, PPP1R3G, PPP2CA, PPP2R1A, PPP2R3A, PPP2R5A, PPP2R5B, PRCD, PRDX2, PRKAR1B, PRKD1, PRLR, PRMT2IP, PROZ, PRRC2C, PRY, PSMA4, PSMA6, PSMB4, PSMC4, PSMD1, PSMD10, PSPC1, PTBP3, PTGER1, PTGER4, PTPRF, PTPRO, PTTG1IP, PUDP, PWP1, PYROXD1, QPCT, RAB1A, RAB32, RAB4A, RABL2A, RAD21, RAD51AP1, RAD52, RAG1, RALGPS1, RALY, RAP1B, RAP2A, RAPGEF2, RAPGEF4, RAPSN, RASA1, RASGRP2, RASSF2, RASSF3, RASSF6, RBM39, RBM4, RBM48, RBMS1, RCN2, RDX, RESF1, RFC3, RFX5, RGCC, RGMB, RGS13, RGS17, RGS2, RGS4, RHOU, RIPK2, RIPK4, RNASE4, RNF14, RNF182, RNF19B, RNF41, RNFT2, RNMT, RNPC3, ROBO1, RORC, RP2, RPAIN, RPGR, RPL6, RPN2, RPP14, RPS12, RPS14, RPS18, RPS2, RPS27L, RPS6KA4, RPS6KB2, RRAGC, RUNX2, S100A11, S100A13, S100A6, S100A8, S100A9, SAA2, SALL1, SAMD9L, SAMHD1, SCG5, SCN2A, SCN2B, SCN3A, SCO1, SCRN1, SCUBE2, SDR16C5, SEC23IP, SELENBP1, SEMA3F, SEMA7A, SESN3, SFN, SFRP2, SFXN1, SH2D2A, SH3BGRL, SH3BP5L, SHANK2, SHISA9, SKP2, SLC12A7, SLC20A1, SLC25A1, SLC25A35, SLC25A5, SLC2A9, SLC33A1, SLC37A1, SLC41A2, SLC43A2, SLC44A1, SLC6A11, SLC6A8, SLC7A1, SLC7A10, SLC7A7, SLC9A8, SLIT2, SLPI, SMAD2, SMAD4, SMARCA1, SMARCE1, SMPDL3B, SMU1, SMURF1, SNAI2, SNN, SNRPB, SNRPG, SNU13, SOD3, SORBS1, SOX9, SPAG9, SPARCL1, SPECC1, SPEN, SPHK1, SPI1, SPINT2, SRP72, SRSF3, SS18, SSBP4, ST3GAL1, STARD10, STARD13, STK32B, SUMO3, SUPT5H, SUSD6, TACC1, TAOK1, TAOK3, TAPBP, TBC1D8B, TBX1, TBX10, TBX5, TCEAL9, TCF20, TCF25, TCIRG1, TCN1, TCOF1, TCP11L2, TDO2, TEAD2, TENM2, TEP1, TF, TFAP4, TFDP1, TFRC, TGM3, THSD7B, TIMM9, TIPRL, TJP1, TK2, TKT, TM6SF1, TMBIM4, TMC5, TMEM101, TMEM117, TMEM177, TMEM200B, TMEM216, TMEM219, TMEM258, TMEM61, TMEM63C, TMOD3, TNFRSF11A, TNFRSF1A, TNIK, TNNI1, TNPO3, TNS3, TNXB, TOP2A, TP53, TP63, TPM1, TPM4, TPP1, TPT1, TRAF4, TRIB3, TRIM22, TRIM44, TRIM6, TRIP12, TSPAN32, TSPYL5, TWF1, TXN, TXN2, TYMS, UBASH3B, UBE2B, UBE2C, UBE2J1, UBE2N, UBL3, UGGT2, UGT2A3, UPK1B, UPP1, URB2, URM1, USP1, USP10, UTP23, VAMP2, VBP1, VCAN, VDAC3, VIPR2, VNN1, VWA1, WDR1, WDR26, WDR31, WDR64, XPOT, YEATS4, YES1, YIF1A, ZAP70, ZBED4, ZBTB21, ZDHHC18, ZFYVE21, ZFYVE9, ZNF148, ZNF239, ZNF395, ZNF398, ZNF454, ZNF503, ZNF512B, ZNF592, ZNF629, ZNF93, ZWINT

Column: ADVS-8-2101458-s006.xlsx-S_Table_8_1_TCGA-Unnamed_128
Caption: Supporting Table 8.1  Click here for additional data file
Genes (900): AASDHPPT, ABCA3, ABCA6, ABCB6, ABCC1, ABCD3, ABHD12, ABHD3, ABLIM1, ABR, ABTB1, ABTB2, ACACA, ACAT2, ACOT7, ACOX1, ACSL6, ACSM5, ACTA2, ACTB, ACTL6B, ACTN1, ACTR2, ADA2, ADAM12, ADIRF, AEBP1, AFF3, AGR3, AIM2, AK2, AKR1C1, AKR1C2, AKT1S1, ALAS2, ALDH6A1, ALDH7A1, ALG13, ALG3, ALG9, ALKBH1, AMPD2, ANKRD23, ANKRD27, ANKRD36, ANKRD6, ANXA1, ANXA11, ANXA5, AP1G1, AP3B1, APBB1IP, APCDD1, APOBEC1, APOC1, APOD, AQP4, AQP6, ARF1, ARHGAP19, ARHGDIB, ARHGEF1, ARL4A, ARMCX2, ARTN, ASAH1, ASF1B, ATAD2B, ATF1, ATM, ATP13A3, ATP1A4, ATP2B2, ATP2B4, ATP5MG, ATP6V0E1, ATP6V1C1, AZI2, BAAT, BACH1, BAK1, BBOX1, BCKDHB, BCL2A1, BCLAF1, BICRAL, BID, BIRC5, BMAL1, BMP4, BMP7, BMP8B, BMPR1A, BNC2, BNIP3, BRAF, BRCA1, BRCA2, BRPF3, BSG, BTG3, BZW2, C1QBP, C1QTNF3, C1orf35, C2CD2L, C3, C6orf62, CA12, CAB39, CACNA1I, CACNB2, CADM1, CALB2, CALCA, CALM1, CALM2, CALML4, CAMK2D, CAMP, CAPZA1, CARHSP1, CASK, CASP4, CAST, CAVIN1, CBX4, CCBE1, CCDC86, CCDC90B, CCL3, CCN2, CCND3, CCNE1, CCNF, CCNG2, CCT7, CD40LG, CD52, CD74, CD99, CDC20, CDC27, CDC42, CDC5L, CDK1, CDK14, CDKN2C, CDV3, CEBPE, CEBPG, CELA2A, CELF2, CENATAC, CENPU, CEP350, CEP57, CEPT1, CER1, CERS6, CERT1, CGB8, CHKA, CHST11, CHST3, CHUK, CKS1B, CKS2, CLASP2, CLCN5, CLDN4, CLDN5, CLDN9, CLIC5, CLTA, CLU, CNPY2, CNTROB, COLGALT1, COMMD6, CORO1C, CPD, CPLX2, CPNE6, CPS1, CRELD2, CRH, CRIP1, CRIP2, CRY1, CRYL1, CRYZ, CSF2RA, CSNK1D, CSPG4, CSRNP2, CTNNBL1, CTR9, CTSD, CTSH, CTSS, CTTN, CUTA, CXCL1, CXCL6, CYB561A3, CYBA, CYLD, CYP11B2, CYP24A1, CYP2R1, CYP3A43, CYP7B1, DAPP1, DARS1, DCTN1, DDHD2, DDIAS, DDN, DDX1, DEPTOR, DESI1, DGCR6, DGKZ, DHX8, DIRAS3, DIXDC1, DKC1, DLAT, DMAP1, DMRT2, DNAAF9, DNAI4, DNAJB4, DNASE1L3, DNER, DNMT1, DOCK9, DOK2, DOP1B, DPH5, DPP4, DPYD, DR1, DSE, DST, DTX2, DTYMK, DUSP1, DUSP15, DUSP2, DUSP4, DUSP6, DUT, E2F3, EBPL, ECE1, EDEM1, EDNRB, EEF1B2, EEIG2, EGFL7, EGR1, EHD3, EIF4E1B, EIF4G1, ELL, ELOVL5, EMP1, EMP2, EPB41L3, EPHA1, EPHA5, EPHX1, EPRS1, EPS8L1, ERH, ERI1, ETFB, ETV1, EXOC6, EZH2, F2RL1, FAM107A, FAM234A, FAM50A, FAM76B, FAM89A, FAS, FBLIM1, FBN2, FBRSL1, FBXL3, FBXO3, FCER1A, FCN3, FEN1, FEZ1, FGF1, FGF2, FIGN, FLT1, FN1, FOXH1, FPR2, FRMD8, FUT8, GAB1, GABRB2, GADD45A, GADD45G, GAGE2C, GALNT2, GALR3, GARRE1, GCNT3, GDF15, GET3, GJA1, GJA9, GJB2, GLYAT, GNAI1, GNB4, GNG10, GNG13, GPHN, GPI, GPR157, GPR33, GRIK4, GRIN1, GRIN2C, GRM8, GSK3B, GSN, GSTM3, GSTZ1, GTF3C2, H2AJ, H2AZ1, H2AZ2, H2BC12, H3-3A, H3C7, H4C5, HCFC1, HDAC7, HDLBP, HERC6, HEYL, HGF, HJURP, HK2, HLA-A, HLA-B, HLA-DQB1, HMCN1, HMGB2, HMGCS1, HMGN5, HMOX1, HNRNPD, HOXB6, HR, HSF1, HSP90AA1, HSPA4, HTRA1, HYAL2, ID1, ID2, ID3, IER3, IER3IP1, IFI44, IFITM1, IFNB1, IFT54, IFTAP, IGF2BP1, IGF2R, IHH, IKBKE, IL10, IL11, IL15, IL1A, IL1RN, IL6ST, ILF2, INMT, INO80D, INPP4A, INSM2, IPO11, IRAG2, IRAK1, ISCA1, ITFG1, ITGA4, ITGA5, ITGA8, ITGBL1, ITIH2, ITPR3, IVD, JAGN1, JMJD6, JUN, JUNB, JUND, KCNA5, KCNE3, KCNK10, KDM3A, KDR, KIAA0319L, KIF11, KIF2C, KIZ, KLF2, KLF9, KLHL23, KLHL9, KLK10, KRT15, KRT6B, KRT80, KRTDAP, LACTB2, LAMC2, LAMP2, LAMP3, LAPTM5, LAS1L, LCK, LEFTY2, LETM1, LGALS3, LHFPL6, LHX1, LIPA, LMBRD2, LMO7, LNPK, LPCAT2, LPIN1, LPXN, LRRC66, LST1, LY86, LYPD6, LYZL1, MACF1, MAGIX, MAN2A2, MAOA, MAP1LC3B, MAP3K4, MAP3K7, MAPK1, MAPK12, MAPK8IP1, MAPRE2, MARCKSL1, MARK4, MAT2A, MCM6, MDC1, MDM2, MECOM, MED17, MED4, MEIS1, MESP2, METTL25B, MGMT, MICB, MIS18BP1, MITF, MKNK2, MLLT1, MLLT11, MME, MMP13, MMP24, MN1, MNS1, MNT, MORC4, MPO, MRPL13, MRPL42, MRPL48, MRPL58, MRPS24, MRPS27, MRPS6, MSRB2, MST1R, MT2A, MTOR, MTSS1, MTUS2, MUC13, MUC2, MUC22, MYBL2, MYH9, MYO1B, MYO1F, MYO7A, MYOM1, NAA11, NAV3, NBL1, NCAPD3, NCAPG, NCAPH, NCKAP1, NDNF, NDUFB3, NDUFC1, NEFL, NEIL1, NEU1, NFATC2, NFE2L3, NGEF, NGFR, NHERF1, NHERF2, NHP2, NIPSNAP1, NKG7, NLRP1, NME1, NMNAT2, NMU, NNMT, NOAZFP, NOP53, NOP56, NPY1R, NR2F2, NR3C1, NRCAM, NRG1, NRIP1, NSD2, NSMAF, NTM, NTSR1, NUP50, NUP62, NUP93, NUP98, NUSAP1, OASL, OAZ1, OBSL1, OLFML3, OLR1, OMG, ONECUT2, OPRL1, OR1A1, OR2K2, OR2Y1, OR3A3, OR9A4, ORC1, ORC5, P2RY10, P4HB, PADI4, PAN2, PAPSS2, PBRM1, PBXIP1, PCDHA11, PCGF3, PCM1, PCMT1, PCMTD2, PCSK5, PDLIM5, PDP1, PDPN, PDXK, PDYN, PGGT1B, PGK2, PGM1, PHACTR3, PHC3, PHKG1, PHLPP1, PHYH, PI3, PIGT, PIK3CG, PILRB, PJA1, PKP1, PLA2G15, PLA2G1B, PLAAT1, PLAAT4, PLAC8, PLAT, PLCB1, PLCB3, PLEC, PLEKHB1, PLEKHM1, PLK1, PLK4, PLSCR1, PMAIP1, PNLIP, PNPLA3, PNRC1, POMC, POU2AF3, PPDPF, PPIE, PPP1CC, PPP1R15A, PPP1R26, PPP2CA, PPP2R1B, PRC1, PRKAB2, PRKAR1A, PRKCA, PRKD1, PRKDC, PRODH, PROM1, PROM2, PRP4K, PRPS1, PRR11, PRTN3, PSAT1, PSMA2, PSMA5, PSMA6, PSMA7, PSMC5, PSMD10, PSMD11, PSMD2, PSME3, PTAFR, PTGS1, PTGS2, PTK6, PTN, PTPN14, PTS, PUM3, PUS1, QDPR, QTGAL, RAB11FIP4, RAB20, RAB2B, RAB3C, RAB5B, RAB8B, RABAC1, RABEPK, RABGEF1, RAG2, RASA4, RASL11B, RASSF3, RBBP6, RBFOX2, RBMS3, RBP4, RCAN1, RELB, REX1BD, RHBDL2, RIMS2, RIN2, RNASE6, RND1, RNF149, RNF19B, RNGTT, RP2, RPL13, RPP38, RPRD2, RPS13, RPS15, RPS27A, RPS3, RPS6, RPS6KA5, RRM2, RRP9, RTP4, RYR1, S100A13, S100A9, SAP30, SCD, SCD5, SCGB1D1, SCN2A, SCP2, SCT, SCYL1, SDC1, SDCBP, SEC22B, SEC31A, SEH1L, SELENBP1, SELENOP, SEMA3C, SERBP1, SERPINF1, SERPINI2, SF3A2, SH3BGRL2, SHC3, SHD, SHISA6, SIPA1, SKA2, SLC10A5, SLC12A9, SLC14A1, SLC17A7, SLC1A6, SLC25A10, SLC30A6, SLC35B1, SLC38A4, SLC39A4, SLC41A1, SLC41A2, SLC48A1, SLC6A15, SLC6A8, SLC7A11, SLC7A5, SLC9B2, SLCO4C1, SLCO5A1, SLF2, SLPI, SMARCA2, SMARCA4, SMIM5, SMS, SMUG1, SNAPC1, SNRPD3, SNTB1, SNX24, SNX27, SOCS3, SOCS6, SOX13, SOX4, SOX5, SP3, SPART, SPIN3, SPINT1, SPON1, SRBD1, SREK1, SRPK1, SRSF9, ST3GAL1, ST3GAL6, ST6GAL1, STAT5B, STK3, STMN1, STT3B, STX16, STX1A, STXBP5, SULT1A1, SUN2, SUPV3L1, SYVN1, TACC1, TACR1, TANK, TASOR2, TBCA, TCEAL9, TCF20, TCF4, TCTN2, TEK, TFAP2A, TFAP2E, TFEB, TGFBI, THBS1, THEMIS2, THRAP3, TIAM1, TIMM21, TIMM8A, TIMP2, TIPE2, TLE4, TLN1, TLR1, TMBIM1, TMED1, TMEM131L, TMEM135, TMEM138, TMEM158, TMEM163, TMEM259, TMEM43, TMEM72, TMEM98, TMPO, TNFAIP6, TNFRSF10B, TNFRSF12A, TNFSF13, TNFSF4, TNPO3, TPR, TPTE2, TRA2B, TRAF4, TRAK2, TREX1, TRIB2, TRIM28, TRO, TRPC1, TRPV2, TSC22D1, TSC22D3, TST, TTK, TTN, TULP3, UBE2V2, UBE3B, UBR1, UPF3B, UQCRB, USP18, USP22, USP54, UTP18, UTP25, VAMP3, VCAM1, VCAN, VEGFA, VPS13B, VPS72, VTI1B, WBP1L, WDR62, WIPI1, WNT1, WWOX, YLPM1, YWHAE, YWHAZ, ZBTB21, ZFR, ZFYVE16, ZMYM2, ZMYND19, ZNF135, ZNF22, ZNF281, ZNF326, ZNF443, ZNF469, ZNF518B, ZNF546, ZNF585A, ZNF592, ZNF600, ZWILCH, ZWINT
